Paper: PMC5670244 (part 22 of 24)
Source: Rummagene, which extracts columns of genes from supplementary tables. Genes are given as human symbols even where the study used another organism, and not in the table's order.

Column: 41598_2017_15221_MOESM6_ESM.xlsx-GlattOut-Unnamed_443
Caption: The constructed network contained 21**5**  Supplementary Table 5
Genes (52): SPI1 SRA1 ZNF141 RSBN1L RAB7A SAT1 SLC6A6 OSTF1 TMEM127 RNASEK RASGRP4 TADA2B VAMP3 ZNF546 PTBP3 PPT2 XKR8 PRKAR1A RTN3 TMEM167B SLC22A4 USP15 PALB2 RAB11A SMG7 WWP2 NADK TFE3 SKA2 PGAP6 SDAD1 PLEKHA1 ZNF33B RIC8B PIP4P2 SNX4 TAF12 PMS1 PSEN1 TSR2 SUPT7L SLC35B2 SDF2 WDFY3 RGS14 PURA VPS45 MRS2 UBXN8 MAPK3 TRIM8 PINX1

Column: 41598_2017_15221_MOESM6_ESM.xlsx-GlattOut-Unnamed_445
Caption: The constructed network contained 21**5**  Supplementary Table 5
Genes (55): SIGLEC5 ULK1 POLH TMEM41A SELPLG SPI1 VASP PMS1 PXN RBAK ZNF37A ZNF644 TSEN34 TMX2 TMEM214 TADA2B TALDO1 XPO4 RYBP WDR11 RAD1 SORL1 RNF125 PTEN SDHB RHOG ZNF181 PTAFR SLC25A44 PLEKHM1 TFEB PRKCB MVP SMC5 USP32 SPRYD4 PSMG3 SBF2 XPO6 P2RY13 SPIN1 PBX2 TANK RIN3 MIEF1 SRSF7 XPNPEP1 TMEM164 MTREX S100A9 SLC36A1 RAB1A EIPR1 NAF1 TNFRSF9

Column: 41598_2017_15221_MOESM6_ESM.xlsx-GlattOut-Unnamed_447
Caption: The constructed network contained 21**5**  Supplementary Table 5
Genes (56): SORL1 SPIN1 PTAFR VDR PTPN12 PRKCD PLEKHO2 SCMH1 SQSTM1 TAX1BP1 RBBP9 TBL1X WDR12 UMPS TMX3 POLH SDCBP TIMP2 TALDO1 SEC22C TOR1A MARK2 POLR1B NAT10 RPL7L1 YIPF1 TMEM234 SRA1 SPAG1 RAD17 ZNF420 SIGLEC9 P2RY8 ST3GAL2 ZNF800 THUMPD3 SAMD8 PTBP3 PCBP1 RNF115 XPOT SNAPC3 R3HDM4 ZNF23 UST SLC6A6 RAB21 TMEM59 PIP4P2 MYO1F SMARCAL1 RINT1 TST TXNRD1 SLC12A9 SEMA4B

Column: 41598_2017_15221_MOESM6_ESM.xlsx-GlattOut-Unnamed_449
Caption: The constructed network contained 21**5**  Supplementary Table 5
Genes (56): SDCBP RNASEH2B RAD51C UPF3B SPAG9 SMCHD1 ZNF813 SAP30L SEMA4D TMEM41A PTEN MBNL3 SLC19A1 YPEL3 PTBP3 TRIM32 TLR1 RPN1 NAA15 WDR36 TBXAS1 NCF2 RAB35 SMAD3 SRA1 TLR2 PLIN3 YIPF3 YTHDF3 SS18 TLE4 RBL1 UBE2W TOM1 TNFRSF10C PTPRE PDLIM7 SSB SEC14L1 ZNF248 SIRPA SPATA2 SELL UBAP1 PRMT7 ZNF451 VAPA SRGN PCMTD1 PPAT VEGFA RAB2A TBC1D30 RNF125 TOR1AIP1 STARD10

Column: 41598_2017_15221_MOESM6_ESM.xlsx-GlattOut-Unnamed_451
Caption: The constructed network contained 21**5**  Supplementary Table 5
Genes (52): SEC22C PSEN1 PTGS2 PTPRJ DCAF1 PTEN ST3GAL2 THUMPD3 UBFD1 SEPHS1 SPI1 SLC26A2 MBOAT7 TMBIM4 STAT5A UBE4A ZNF816 TRAP1 PPP3CC RAB31 RAF1 ZNF253 TNFRSF1A SRRD RORA NCF4 PPM1F ZBTB9 RPS6KA1 ZBTB41 PIP4P2 WAC ZNF510 ZDHHC18 SMARCAL1 PHC2 PDCD11 RBM28 ZER1 ST6GALNAC2 ENTR1 TOMM70 TTC31 TMBIM1 MIEF1 UTP14A SIRPB1 TCERG1 SDCBP TM9SF1 RAB5C NAA25

Column: 41598_2017_15221_MOESM6_ESM.xlsx-GlattOut-Unnamed_453
Caption: The constructed network contained 21**5**  Supplementary Table 5
Genes (50): TRAPPC8 UTP15 NAA35 PPP3CC ZBTB47 SERPINA1 STAT3 ZFPL1 MCCC2 SS18 SMYD4 SMARCAD1 PTPN12 PHF12 UBAP1 SELL SEC14L1 NCOA1 RPUSD4 SMCHD1 TMEM109 RPAIN ZNF260 SIRPD TNFRSF9 UNC119 ST6GALNAC2 RAB7A RAB33B STAT5B RAP1GDS1 UBXN2B PXN ZFP36L1 WDFY3 SETD1B PELI1 TFE3 ZER1 ZNF512 MACO1 PTAFR TRA2B ZBTB24 RBMX TLE4 TMEM127 STXBP2 PPP4C RXRB

Column: 41598_2017_15221_MOESM6_ESM.xlsx-GlattOut-Unnamed_455
Caption: The constructed network contained 21**5**  Supplementary Table 5
Genes (54): RFC1 NDEL1 RRP1B ZNF286A SSB TRIM8 PTPRC PRKACA SUPT7L SEL1L WDR26 RAD1 TMEM71 TMEM164 PHF2 NEMP2 SCAP TMEM167B PTEN ZMYND11 RAB5B VASP PNRC1 ZHX1 SNN STAT6 ZBTB25 RPP30 RAPGEF2 BLTP3B SUCLA2 UNG SF3B3 TIMP2 PELI2 SH2D3C FAABTP RAB11FIP1 ZNF525 STAT3 NADK ZPR1 ZFYVE16 SMARCE1 TADA2B TNFSF14 SNRPA SKAP1 STK40 TRIM16 PPP4C SIPA1L1 MCPH1 PTPRE

Column: 41598_2017_15221_MOESM6_ESM.xlsx-GlattOut-Unnamed_457
Caption: The constructed network contained 21**5**  Supplementary Table 5
Genes (52): SUPV3L1 SNX10 RRN3 URGCP PHC2 PHOSPHO1 SLA ZNF37A VPS36 TALDO1 RAD50 TADA1 SLC11A1 VPS37C RAB5C TLE4 CDC50A STAT6 PXN RAB21 TSG101 STK40 RGS19 STX11 SH3KBP1 RASGRP4 ZNF438 ZNF30 SNRPC TRMT6 TOP3A YIPF1 ZBTB5 PRKACB SMC2 SLC19A1 POLA1 ICE2 SERINC1 SCRN1 PRDX5 NSMCE3 ZNF567 USP3 TMEM184B METTL16 TMEM41A PTPRE TNFRSF1A STAT3 RTN3 ZNF213

Column: 41598_2017_15221_MOESM6_ESM.xlsx-GlattOut-Unnamed_459
Caption: The constructed network contained 21**5**  Supplementary Table 5
Genes (54): SLC25A32 WBP2 PRKACA PHTF2 RAB7A NEDD9 SIRPB1 STAU1 TNFSF14 ZC3H8 NBEAL2 TRPM7 ZNF573 USP15 TNFRSF1B TUBG2 SLC11A1 TMEM33 ZNF384 STAT6 RAB2A STX3 RIC8B TALDO1 SEC31A ZNF552 RAD51C SOD2 PHF19 TPD52L2 MIDN SMC5 ZNF331 STRADA TADA1 SNX18 SHOC2 PRPF39 RXYLT1 NDC1 ZNF22 POLR3A TMCC3 RTTN RASSF2 YTHDF3 USP32 SIGIRR RAB11FIP1 SLC16A3 ZNF394 RAB11A PYGL TBL1X

Column: 41598_2017_15221_MOESM6_ESM.xlsx-GlattOut-Unnamed_461
Caption: The constructed network contained 21**5**  Supplementary Table 5
Genes (52): RAB31 USP9X TSC22D4 TMEM59 PRKACB PHF20L1 ZNF594 ZNF345 SEMA4B SLC44A2 TP53RK UBE2B SRGN TNIP1 WIPI2 SLC12A6 ZDHHC7 TBXAS1 PPIH NCBP1 SBDS TMEM50B TASP1 TMEM127 NFAM1 SLC22A4 RNASEK TALDO1 ZNF260 SIPA1L1 TBC1D1 SKAP2 SNRPD3 PRPS1 STK40 ZNF562 RARA PIK3CD TREML2 RAC1 RAB21 STX3 S100A9 RBBP7 WDTC1 TNFRSF1A ZBTB9 USP3 RAB1A MINPP1 SLC25A38 SORL1

Column: 41598_2017_15221_MOESM6_ESM.xlsx-GlattOut-Unnamed_463
Caption: The constructed network contained 21**5**  Supplementary Table 5
Genes (50): PRKCD UBE2H SUPT7L TPD52L2 USP32 SLC43A2 PPM1D MLX RAB21 TOP1 TNIP1 SLA S100P TBC1D1 SLC2A4RG ZMYND11 TST ZFYVE16 RAB3D STX3 WWP2 SOS2 PTCD3 PITPNA SETDB2 RNF10 SLC12A6 SF3B3 NCBP2 SREK1IP1 TDRD3 TRNAU1AP VPS33B ST8SIA4 ZNF623 NFIL3 RBM23 XPO5 SLC6A6 RAD21 RAB31 SLC36A1 PIK3R5 TBC1D14 RASGRP4 TPP2 ZNF646 ZW10 PIP4P2 ZNF286A

Column: 41598_2017_15221_MOESM6_ESM.xlsx-GlattOut-Unnamed_465
Caption: The constructed network contained 21**5**  Supplementary Table 5
Genes (51): USP54 TFE3 SLC9A1 SLC44A2 PPP1R15A TRAPPC1 TOP3A TBL1X PRPF39 ZNF382 PINK1 TCEA1 RAF1 TCERG1 SH3BP5L ZNF678 ZNF765 RAB2A TSTD2 UBE2W ZNF343 PKN2 SVIL SSBP1 XPO6 SLC41A3 TADA2B RNF125 STAT3 RBAK TP53INP1 TRAP1 ZNF320 SUDS3 TPRG1L ZNF23 WAC MMAA SLC25A15 NIF3L1 RCOR1 SC5D RAB5B SFXN5 YARS1 SP1 UBAP1 PTER SLC6A6 IFT54 NUCLEOLIN

Column: 41598_2017_15221_MOESM6_ESM.xlsx-GlattOut-Unnamed_467
Caption: The constructed network contained 21**5**  Supplementary Table 5
Genes (48): TSG101 STRN4 TUBA1A NIN TFEB ZNF420 RAB7A TPD52L2 RAB31 MMP25 YIPF3 TCERG1 ZNF816 ZNF813 ZNF45 TRIM37 SDCBP VAMP3 REPS2 PLAC8 SLC9A1 TCEAL8 ZNF235 PPP1R18 TALDO1 TTC21B UBE2R2 SH3BP2 RBBP7 NDEL1 RORA SKA2 RCC1L SP3 SMAD3 ZNF354A TSTD2 SLC6A6 PLXNC1 UBR2 YPEL3 HACD3 RALBP1 TDRD3 PTAFR TRIM13 STX3 SLCO3A1

Column: 41598_2017_15221_MOESM6_ESM.xlsx-GlattOut-Unnamed_469
Caption: The constructed network contained 21**5**  Supplementary Table 5
Genes (52): ZUP1 SH3BP5L TRIM68 SMAD3 RAB33B TWF2 TTLL1 SLC11A1 TALDO1 RAF1 POLR3A ZNF451 ZNF253 ZNF507 RBBP9 SMYD5 TFE3 UBE4B YPEL3 WDR26 NFAM1 ZNF846 PTCD3 SLMAP SPAG9 MNAT1 RALGDS TRPM6 NOL6 THOC1 SMARCAD1 RERE TBC1D30 SUGP2 BLTP3B RPAP2 TCERG1 SNN PREX1 STX10 RAC1 ZNF438 PURA SELPLG TDRD3 ZBTB7B TRPM7 TBL1X TYW1 PLEKHG3 TUFT1 VDR

Column: 41598_2017_15221_MOESM6_ESM.xlsx-GlattOut-Unnamed_471
Caption: The constructed network contained 21**5**  Supplementary Table 5
Genes (52): THUMPD3 TFE3 SNAP23 ZNF91 RANBP1 TBC1D14 RAB5A PWP1 NOP56 SMARCE1 ZDHHC18 ZW10 UBA1 COP1 SPOPL SMAP2 TBL1X ZNF510 MOB3A TSTD2 UBN1 YY1AP1 ZNF287 ZNF552 SIGLEC9 UPF2 TDRD3 SLC12A9 TXNRD1 TTC31 SEMA4A TLE4 SOCS2 SMCHD1 SUPT16H TCERG1 RALB PURA WDR47 UBAP1 ZAP70 SNX11 NFX1 PRKACA RAD23B RPL7L1 SKIC3 PLEKHM1 POMGNT1 RBL1 TXLNG ZNF519

Column: 41598_2017_15221_MOESM6_ESM.xlsx-GlattOut-Unnamed_473
Caption: The constructed network contained 21**5**  Supplementary Table 5
Genes (50): SNAP23 MOCS2 USP32 PRKCD TIMP2 SOD2 UBAP1 UBE2B ZER1 TFB2M RIC8B TFE3 SKA2 RPS6KA1 PXN UBN1 SRPK2 SMG7 ZNF641 SNRPA1 UBA1 SPI1 ZBTB4 PLEKHO2 ZBTB39 RBM41 SUPT4H1 SLC16A5 ZRANB2 QSOX1 TBC1D30 RAPGEF2 ZNF567 RASGRP4 SEPHS1 UBA5 UROS NGDN THYN1 TADA1 PPM1A NPEPPS TTC3 TMEM127 ZNF510 RAD51B RAF1 ZNF525 RAB5B YIPF4

Column: 41598_2017_15221_MOESM6_ESM.xlsx-GlattOut-Unnamed_475
Caption: The constructed network contained 21**5**  Supplementary Table 5
Genes (50): SORL1 RINT1 RAF1 RAB35 MPP1 THYN1 PPM1D STX3 SF3A3 ZZZ3 TKT ZNF570 VPS4B UBE2W USP32 SLAMF6 SYF2 ZBTB9 ZNF217 THUMPD3 TMEM140 RTN3 SOS2 SLC19A1 TBL1X UBAP1 RASSF2 NIF3L1 ZNF540 SNX10 UFD1 SOD1 UBE2M SPATA2 RBMX ZFP36 RAD23B NPL UBA5 TGDS UBR2 YTHDF3 SPOPL RALB TIMM23 RAB1B ZNF516 TTLL1 TADA2A PTK2B

Column: 41598_2017_15221_MOESM6_ESM.xlsx-GlattOut-Unnamed_477
Caption: The constructed network contained 21**5**  Supplementary Table 5
Genes (46): ZNF549 THOC1 RTN4 SLC26A2 PTTG1IP TAF1B UBE3A RBM19 SRA1 MRPL9 UBXN2B SLC15A3 SOS2 ZC3H11A TUBA1A RASSF3 VAV1 RELT ZNF568 TMEM116 FAABTP SGK1 NIT2 PPP1R15B ZFP36L1 PNRC1 SPI1 SULT1B1 NRBF2 TFE3 VPS52 UBE2M TAF12 ZNF267 SP1 RABL3 UBN1 RAB35 TLE3 RNF125 UROS RALBP1 ZDHHC18 SOD2 RALB ZNF614

Column: 41598_2017_15221_MOESM6_ESM.xlsx-GlattOut-Unnamed_479
Caption: The constructed network contained 21**5**  Supplementary Table 5
Genes (47): TMEM184B PURA SPAG9 UMPS THBD SSU72 ZNF45 TMEM127 RPAIN ZNF641 SLC16A3 PPP1R16B ZNF106 SLC44A2 ZNF550 ZMIZ1 SIRPA USP15 NRDC VPS8 SPAST RAP1A TAF5L RAB5C SPRYD4 TMEM41A RAD17 TUBE1 ZNF675 TLE4 NLGN3 RASGRP4 ZNF691 SRSF4 RTTN TCEA1 POLA1 SORL1 RBM22 MRPS27 VDR UFD1 RCOR1 REM2 UBTD1 THUMPD2 TBC1D14

Column: 41598_2017_15221_MOESM6_ESM.xlsx-GlattOut-Unnamed_481
Caption: The constructed network contained 21**5**  Supplementary Table 5
Genes (47): RBMS1 ZNF70 ST6GALNAC2 NSFL1C SSBP3 SLC45A4 UIMC1 TALDO1 ZXDB REPS2 MRPS9 TMEM43 SOS2 ZNF746 THOC5 RAP2C PPP1R3B SIRPB1 TIGD2 RAD50 UPF1 WDFY3 TCF12 SLC19A1 PIP4P2 ZFYVE16 RASSF2 TULP3 USP32 ZPR1 RUFY2 WIPF2 RAD1 RFC1 FAABTP TBL1X WAC PWP1 SPOPL POLR1B ZNF558 ULK1 NNT RPN1 TMCC1 TMEM41A SRRD

Column: 41598_2017_15221_MOESM6_ESM.xlsx-GlattOut-Unnamed_483
Caption: The constructed network contained 21**5**  Supplementary Table 5
Genes (47): RCOR1 SLC25A44 SQOR USP36 PXN RAD17 UBAP1 UNC13D S100A6 YARS2 RANBP6 ZNF3 TET2 ZNF800 USP12 NDC1 NOC3L UQCC1 SP1 RTN3 WIPF2 MRS2 SLC25A12 TCIRG1 RGS19 RASSF3 TMCC3 TLE3 SLC6A6 SSH2 TMEM62 RCC1L TIPE2 ZNF267 TMEM41A TGFBRAP1 SRSF4 RBMS1 POLR3C PPP2R3C UMPS ZNF746 STAT3 TIMM21 ZNF566 COP1 NT5C2

Column: 41598_2017_15221_MOESM6_ESM.xlsx-GlattOut-Unnamed_485
Caption: The constructed network contained 21**5**  Supplementary Table 5
Genes (46): UTP15 RBM47 TM2D2 ZNF804A TMEM88 RBPJ RALGAPA1 USP46 ZNF467 STAT5B SLC25A32 UBIAD1 SS18 RGS18 STAU1 RAB24 SRGN NTNG2 UROS ZNF517 RBBP7 RHOG MSL1 ZNF568 WDR46 TMEM127 TLR1 SACS NOL11 TERF1 VAPA YIPF3 RASGRP1 SLC30A4 TNFRSF1A SP3 SMARCAD1 TMCC1 RTTN TIMM50 REPS2 PPIH UPF3B YWHAQ TMPO SSRP1

Column: 41598_2017_15221_MOESM6_ESM.xlsx-GlattOut-Unnamed_487
Caption: The constructed network contained 21**5**  Supplementary Table 5
Genes (46): NUFIP1 ZNF592 SLC35A2 VPS4B SPAG9 YWHAQ STK40 TNFRSF1B REXO4 TMEM164 ITPRID2 PRCP STARD10 RCOR1 NOP56 SLC38A1 NDC1 MTFMT ST3GAL2 USP4 RASGRP4 STX10 RAB3D ZNF91 RBM47 TLK2 WDR59 SC5D ZNF696 PPM1F TFEB TMX2 RIC8B USP12 TMCC3 RC3H1 VPS13A VAMP4 RUNDC1 UNC119 ZBTB34 ZNF569 TMBIM6 RHOG SNAPC3 TNFRSF1A

Column: 41598_2017_15221_MOESM6_ESM.xlsx-GlattOut-Unnamed_489
Caption: The constructed network contained 21**5**  Supplementary Table 5
Genes (45): MTMR2 ST8SIA4 ZDHHC18 TNFRSF1A STARD5 VMP1 ZWILCH TMEM127 WAC SPAST COP1 WRNIP1 RAB5C TMX2 TGS1 RBAK SNX5 ZNF746 TOM1 RIN3 NUMB RCOR1 PPP1R10 RFFL VASP TPP2 RIC8B STX3 TMCC1 VPS13C ZNF594 TLR1 NOP58 USPL1 RCN2 SLC43A2 TMEM234 PRKAR1A RXRA SLC38A6 RBMS1 STAT3 SELPLG USP54 TOP3A

Column: 41598_2017_15221_MOESM6_ESM.xlsx-GlattOut-Unnamed_491
Caption: The constructed network contained 21**5**  Supplementary Table 5
Genes (46): RNF130 ZNF790 SPATA2 PIP4P2 STK40 VRK3 TLR4 TPRG1L VEZT NOTCH1 ZNF106 SLC4A7 PPP1R15A SULT1B1 SLC39A10 VASP TMEM41A ZFAND3 NUP188 RINT1 STX3 RGS18 RFTN1 MTMR3 RELT UTP15 TNRC18 THUMPD1 TMCC3 STAM2 VNN2 SUPT4H1 RBBP7 RBPJ TNIP1 ZNF599 WDR4 S100A9 SPOPL TRAF3IP3 RAB7A PSEN1 XRCC5 SEMA4A RFFL TOP3A

Column: 41598_2017_15221_MOESM6_ESM.xlsx-GlattOut-Unnamed_493
Caption: The constructed network contained 21**5**  Supplementary Table 5
Genes (43): NUAK2 SMYD2 REXO2 TOMM70 YPEL5 TMEM140 SVIL PIP4P2 RNF149 UTP3 SPI1 THUMPD3 WBP2 YOD1 RAD1 RMI1 STARD9 SEMA4B MTO1 TRA2B COP1 TAF12 RNF10 SAAL1 SRGN TRIM13 WIPF2 TMEM71 TUBA4A ZNF607 VDR ZNF217 PTAFR SLC41A1 STX6 TPD52L2 RC3H1 TLR6 VPS37C NUP50 ZNF117 RBL1 PPP1R18

Column: 41598_2017_15221_MOESM6_ESM.xlsx-GlattOut-Unnamed_495
Caption: The constructed network contained 21**5**  Supplementary Table 5
Genes (44): ZNF639 RGS19 NUP98 ITPRID2 SVIL RGS18 TIGD2 TOP3A TRIM25 VAMP4 ZNF34 RCOR1 NUP133 WDR1 TMEM71 RNF111 MVP RAD50 YTHDF3 RIT1 STAT3 SLC9A1 TSTD2 TMEM33 PPP4C ZNF16 RNF115 SPIN1 VRK3 RNF19B RENBP TREML2 TALDO1 PTBP3 TLR8 YPEL5 TADA1 SHISA5 SNRPA1 XPO6 TNFRSF10C UBA1 SEC14L1 DCAF1

Column: 41598_2017_15221_MOESM6_ESM.xlsx-GlattOut-Unnamed_497
Caption: The constructed network contained 21**5**  Supplementary Table 5
Genes (44): TNFRSF1A RNF24 YIPF3 WDR11 SEC22A RNF125 TLR9 NUP160 TARBP1 SKIC3 RGS2 RAF1 TRIM8 ZNF664 STK38L ZNF516 TBC1D14 TM9SF2 UBE2M SPIN4 REXO2 PREX1 RNF13 ZNF232 OAZ2 TRA2B SLCO3A1 VASP SPATA2 TMEM43 TAF5L RNF111 SSH2 REPS2 TRIM25 ZBTB4 XPA RHOA WAS SHKBP1 YTHDF3 TADA2B PTEN MXD1

Column: 41598_2017_15221_MOESM6_ESM.xlsx-GlattOut-Unnamed_499
Caption: The constructed network contained 21**5**  Supplementary Table 5
Genes (42): RASGRP4 TSEN34 TBL1X SEC22C YIPF1 TRIOBP UBA1 RHOA PTPN12 STX3 ZBTB40 PRKACA TPD52L2 YY1AP1 NUP205 MXD3 TNFSF14 SNX11 SPI1 RFTN1 TBC1D30 OPTN WDR36 RNF149 RNF13 SRA1 SHPRH TMEM59 ST8SIA4 TMCC3 ZC3H11A RNF167 ZNF681 UBFD1 ZSCAN21 RP2 RFC1 TMEM209 TALDO1 WBP2 RHOG ZNF516

Column: 41598_2017_15221_MOESM6_ESM.xlsx-GlattOut-Unnamed_501
Caption: The constructed network contained 21**5**  Supplementary Table 5
Genes (40): TRIT1 TMEM127 UBN1 MYD88 ZNF709 RNMT RIC8B RPUSD4 TOPORS WDR1 RGS19 TMEM38B TMEM71 PTK2B TAF5L ZFAND6 TULP3 RNF111 NUP214 TPRG1L SRP68 RNF149 SEMA4B TBL1X ZBTB34 DYNC2I1 COP1 TCERG1 STRN4 SP140L RASSF2 PTPRE TST OS9 STAT3 SIRPA ZBTB25 RNF169 TBXAS1 UBA2

Column: 41598_2017_15221_MOESM6_ESM.xlsx-GlattOut-Unnamed_503
Caption: The constructed network contained 21**5**  Supplementary Table 5
Genes (39): ZDHHC18 TMEM41A RNF13 TPD52L2 OSBPL2 TSTD2 KRABD5 SETDB2 TLCD5 UBA5 SPI1 RRAGC SS18 RNF24 RIN3 RBAK TCERG1 PTPRE RNF111 UBAP1 RNF19B ZBTB39 QPCT TRMT6 TRIM39 TFE3 WDR75 NUP54 SLC16A3 ZFYVE16 ZMPSTE24 STXBP2 STK38L TNFRSF10C RORA TBXAS1 MYO1F RHOG ULK1

Column: 41598_2017_15221_MOESM6_ESM.xlsx-GlattOut-Unnamed_505
Caption: The constructed network contained 21**5**  Supplementary Table 5
Genes (40): ST3GAL2 RAB18 UBE2N SLC22A4 UBN1 WDTC1 RBBP7 NAA15 RP2 TFAP4 ZFP36L1 TFEB OGFOD1 STX3 ZMYM3 RIC8B RNF26 TYW1 RRP1B RNF13 DNAAF10 TRPC4AP TMEM229B SF3A3 TCTN3 OSGIN2 PTTG1IP TNFRSF1A RNF19B RPAIN SULF2 ZBTB9 ZNF117 UMPS TFE3 TMTC3 SPRYD4 TPRG1L RINT1 TSEN34

Column: 41598_2017_15221_MOESM6_ESM.xlsx-GlattOut-Unnamed_507
Caption: The constructed network contained 21**5**  Supplementary Table 5
Genes (42): WRN RAB1A TOPORS ZNF746 RIN3 ZNF20 SLC25A32 SIGLEC5 RPUSD4 ORC5 TFE3 RP2 TIMP2 STARD10 TSEN15 UFSP2 SQSTM1 TTC31 TREML2 UMPS RNASEH2B THUMPD2 TMEM33 RPAP2 WDTC1 NAA25 TLR1 ZMYND11 TMX2 OSTF1 TLE3 WIPF2 RBM47 UPF1 TADA1 SULT1B1 RSAD1 ZNF117 ZNF782 UBA1 PXN RNF149

Column: 41598_2017_15221_MOESM6_ESM.xlsx-GlattOut-Unnamed_509
Caption: The constructed network contained 21**5**  Supplementary Table 5
Genes (39): RINT1 UBAP1 P2RY13 USF1 ZNF148 R3HDM4 TMCC3 RPS6KA5 TMX4 STARD4 XPO4 TNFAIP2 RRM2B TTC19 WIPF2 TLR4 SRA1 ZNF23 WIPI2 RPL7L1 TARS3 RNF19B UMPS RCOR1 TRIM39 TREM1 RRAGC THUMPD3 SIGLEC9 UPF3B ZNF267 RAB21 NAA30 SLC26A2 RTN3 OSBPL2 ZNF827 SUMF2 RNASEK

Column: 41598_2017_15221_MOESM6_ESM.xlsx-GlattOut-Unnamed_511
Caption: The constructed network contained 21**5**  Supplementary Table 5
Genes (41): TTC4 SRRD SLC38A1 ZNF263 RNF125 RPS6KA1 NARS2 UBE3A SIPA1L1 TIMM8A ZNF232 TOE1 TSEN34 PACSIN2 OTUD5 RPUSD4 USP54 SLC9D1 WIPI2 RRM2B TNFRSF1A RAB35 UBE2B RSBN1L TMEM127 ZNF84 TRIB1 RTN4 TBL1X WRN UTP15 UPF1 RNASEH2B RELT RNF24 RAB27A ZBTB1 STARD7 TLR8 ZNF512B SVIL

Column: 41598_2017_15221_MOESM6_ESM.xlsx-GlattOut-Unnamed_513
Caption: The constructed network contained 21**5**  Supplementary Table 5
Genes (41): ZNF286A ZNF586 SLC39A10 RTN4 TM9SF1 TLE4 TLCD5 TMBIM6 S100A9 RRAGC RTN4IP1 UBAP1 RAB3D TCEAL8 TOPORS RNF130 ZBTB24 RERE ZNF267 STAT6 TYK2 RRP8 RAB2A WRN RP2 WWP2 RNASEK VASP TOM1 TMEM120A TSEN34 SIRPB1 SS18 UTP15 UBE4B NCBP2 SYNJ1 UMPS PAK1 PACS1 ZNF91

Column: 41598_2017_15221_MOESM6_ESM.xlsx-GlattOut-Unnamed_515
Caption: The constructed network contained 21**5**  Supplementary Table 5
Genes (42): TM9SF2 RSAD1 TET3 SART3 RNF125 TAB3 NCF2 RNF40 PAK2 UBE2B UPF3B RRAGD ZNF350 UTP20 COP1 ST3GAL2 TSG101 TMEM127 TP53INP1 SLCO3A1 SKAP2 RAB5C RRM2B RUFY2 UBFD1 STK40 UBA2 VPS37C VAV1 ZBTB33 TM2D2 ZNF32 ZNF589 TMEM164 WWP2 TMCC3 XPO4 RYBP PACSIN2 ZXDB RAB31 TOMM70

Column: 41598_2017_15221_MOESM6_ESM.xlsx-GlattOut-Unnamed_517
Caption: The constructed network contained 21**5**  Supplementary Table 5
Genes (41): RXRA TFE3 RYBP VRK3 SAMM50 XPO4 RNF40 RSBN1L UBA5 ZBTB7B NCF4 TPP2 UTP14A TMEM41A RRM2B ST6GAL1 TMEM11 TMEM109 SLAMF6 TREM1 VDR PAF1 UBN1 TAF12 SDCBP RAB3D RGS19 RPAIN STRN4 TTC31 UBE2H TLCD5 ZNF696 SMARCAD1 XPO6 TMEM209 DCAF1 RAD1 ZNF486 ZNF320 PATL1

Column: 41598_2017_15221_MOESM6_ESM.xlsx-GlattOut-Unnamed_519
Caption: The constructed network contained 21**5**  Supplementary Table 5
Genes (39): STX10 TTC31 S100A9 ZC3H14 RTN3 TMEM41A PDCD11 SDCBP TMEM127 SMC5 TMEM167B UBE2R2 PIP4P2 SLC11A1 NUCLEOLIN TAOK3 VPS39 ZNF586 UBE2Q2 YIPF3 VRK3 TUBA1A PALB2 RPN1 ST6GALNAC2 UTP15 RHOG SCAMP3 TRMT6 ZNF331 YARS2 TMEM234 RAB5B RAD50 THOC1 RSAD1 WAS RORA UBR2

Column: 41598_2017_15221_MOESM6_ESM.xlsx-GlattOut-Unnamed_521
Caption: The constructed network contained 21**5**  Supplementary Table 5
Genes (38): TACC3 NDEL1 TET2 ZC3H3 RTN4 RSBN1L RIC8B SACS PIP4P2 UBE2B PELI1 UNC119 PAQR6 WAS RAD51C RPP30 YIPF3 UIMC1 SERPINA1 SCMH1 RPGRIP1L CDC50A TMEM33 SPI1 TXNDC12 SEC14L1 YPEL3 UBN1 RAB7A TMEM71 TRPM7 SLC15A3 ZNF337 UTP3 ZNF701 STK16 NDC1 WBP2

Column: 41598_2017_15221_MOESM6_ESM.xlsx-GlattOut-Unnamed_523
Caption: The constructed network contained 21**5**  Supplementary Table 5
Genes (39): SERPINA1 WBP2 RAF1 ZNF383 VASP USP4 TMEM62 UNC13D TGFA THUMPD3 PIP4P2 YTHDC2 SPIN1 SDCBP PELI2 RAC1 STX10 RTN3 WDR11 TMEM33 UBE2H SELPLG SLC22A15 NSMCE3 SH3KBP1 S100A9 PARP2 TSC22D4 DYNC2I1 RNF130 ZNF786 TADA2A RPS6KA1 UBXN2B TMEM97 ZFP36 TMPO RPP30 UBAP1

Column: 41598_2017_15221_MOESM6_ESM.xlsx-GlattOut-Unnamed_525
Caption: The constructed network contained 21**5**  Supplementary Table 5
Genes (38): PCBP1 RYBP RNF24 UBE2B RAF1 WIPF2 TRAF1 UGGT1 YY1AP1 ENTR1 TP53INP1 TSN STX3 SF3B3 USP12 ZNF485 TADA2B ZNF175 NFAM1 PFKFB4 VPS39 RAP1GDS1 SLC24A1 RRP15 SAMD8 SIDT1 TNFRSF1A RRN3 UIMC1 TKT ZC3H14 WDR75 TOP3A VEZT SEMA4A TGFBR2 TMX4 SQSTM1

Column: 41598_2017_15221_MOESM6_ESM.xlsx-GlattOut-Unnamed_527
Caption: The constructed network contained 21**5**  Supplementary Table 5
Genes (39): POLR1F ZDHHC4 TAF1B NFE2 STX5 TPD52L2 SEMA4B BLTP3B SRA1 PCCA ZNF195 WDTC1 ZC3H14 SLC25A12 RTN4 SAMM50 UMPS RXYLT1 TNFRSF10C DNAAF10 RALGDS SIRPA TRAP1 UBR2 WBP2 TNFRSF9 VRK3 RASGRP4 XPO6 SEL1L SCAMP3 USP19 TIMM22 RRP15 ZNF554 SIPA1L2 TSPAN31 PHC2 RPAIN

Column: 41598_2017_15221_MOESM6_ESM.xlsx-GlattOut-Unnamed_529
Caption: The constructed network contained 21**5**  Supplementary Table 5
Genes (39): WDFY3 TSTD2 TNFRSF10B SLC39A10 SERPINA1 XPOT TPD52L2 TLR1 USP32 ZNF225 ZFAND3 TNFRSF1A SCMH1 ZNF568 RASA3 ZDHHC18 SIRPB1 WBP2 PHTF1 TALDO1 TYK2 RPP30 SRRD UTP14A RTTN UROS STXBP2 RTN4 WRN WIPF2 SELL SBF2 NFX1 SLA RASSF2 TTLL1 UBXN2B PDIK1L TREML2

Column: 41598_2017_15221_MOESM6_ESM.xlsx-GlattOut-Unnamed_531
Caption: The constructed network contained 21**5**  Supplementary Table 5
Genes (38): YIPF3 WWP2 TXN PDLIM7 SERINC1 ZNF22 ZFAND3 WDR26 PIGO RBBP7 WDFY3 SLA RASSF2 RUFY2 WIPI2 TXNRD1 SLC12A6 TLR6 ST3GAL2 SLC43A2 RPS6KA1 TNFRSF1B ZNF235 UBA5 ZNF691 TTC4 TSEN15 RTTN VASP TADA2B TNFSF14 TBC1D14 SDCBP USP4 VNN2 SH2B2 NIF3L1 UIMC1

Column: 41598_2017_15221_MOESM6_ESM.xlsx-GlattOut-Unnamed_533
Caption: The constructed network contained 21**5**  Supplementary Table 5
Genes (34): TBL1X PINX1 YY1AP1 USP9X ZNF3 WIPF2 VMA21 RRN3 RXRA RASSF3 WDR11 SEC14L1 SH2D3C NIT2 TMEM109 YIPF3 SLC30A4 TP53RK ZFP36L1 UBAP1 ZXDB TBC1D1 PDPK1 ZNF234 SLC6A6 SHOC2 UBE3A RBMX SLC22A4 STRADA TNRC18 UBA1 WWP2 USP32

Column: 41598_2017_15221_MOESM6_ESM.xlsx-GlattOut-Unnamed_535
Caption: The constructed network contained 21**5**  Supplementary Table 5
Genes (37): VPS36 TPD52L2 ZFAND3 USP54 ZZZ3 ZNF319 TBL1X SKAP2 RYK VMP1 WIPI2 UBE2B TMEM154 SLC41A1 UBA5 REPS1 STRN4 UBAP2 SLC25A44 SERPINA1 RBM22 UBIAD1 SNN SERINC1 ZDHHC18 ZNF235 PHF12 TCF12 XKR8 WDR75 NKRF VRK3 TOLLIP SHISA5 RTN2 UFL1 PIP4K2B

Column: 41598_2017_15221_MOESM6_ESM.xlsx-GlattOut-Unnamed_537
Caption: The constructed network contained 21**5**  Supplementary Table 5
Genes (37): RBMS1 VMP1 SHKBP1 WDR43 RERE UBAP1 RTTN UBE2G2 SH3GLB1 UBE2R2 TBXAS1 ZFP36 ZFP14 ZNF516 SLCO3A1 ZNF260 WDTC1 TOM1 ZNF326 NLRP12 TREM1 WDFY3 PITRM1 STXBP2 SLC20A2 SH3KBP1 XPO6 SACS SLC6A6 TFE3 SNRNP40 UNC119 TMEM203 VPS4B PHF14 UFD1 SC5D

Column: 41598_2017_15221_MOESM6_ESM.xlsx-GlattOut-Unnamed_539
Caption: The constructed network contained 21**5**  Supplementary Table 5
Genes (37): SNAP23 ZFP36L1 USP12 TREML2 RBPJ UBE4B TMEM33 ZNF41 RXRA ZNF22 TOP3A NLRP6 SHPRH THUMPD3 UBE2W PKN2 PHF2 SPI1 SLC25A25 ZNF592 TCERG1 SMCHD1 YIPF3 WDR11 WAC SBDS UPF3A RGL2 WDTC1 SKAP2 SIGLEC9 WDR46 SELPLG ZNF343 UMPS WWP2 SUPT7L

Column: 41598_2017_15221_MOESM6_ESM.xlsx-GlattOut-Unnamed_541
Caption: The constructed network contained 21**5**  Supplementary Table 5
Genes (37): ZNF420 ST6GALNAC2 YPEL5 UPF1 RCOR1 SIPA1L2 UBXN2B SIRPA XPO4 TDRD3 TPCN2 TSEN34 ZBTB1 SC5D YTHDC2 PLAC8 SLC25A25 SAMM50 SEPHS1 UROS ZNF232 YIPF1 PHF6 USP14 TOPORS ZNF235 WDFY3 TAF10 SLC25A38 RHOB WDR20 NNT SMG7 TLE3 ZNF467 SNX10 ZNF687

Column: 41598_2017_15221_MOESM6_ESM.xlsx-GlattOut-Unnamed_543
Caption: The constructed network contained 21**5**  Supplementary Table 5
Genes (37): ZNF473 ZNF746 XPO6 PLCG2 REPS2 SLC15A3 TP53INP1 UMPS ZDHHC18 TFE3 ZNF562 ZNF260 STARD4 ZBTB7B NOC3L RHOG ZBTB41 VMA21 PIBF1 YIPF3 SLC25A38 SETDB2 SPEF2 TALDO1 SELPLG SLC41A3 TMCO6 ZNF235 SNN USP12 USP37 SIRPA BLTP3B WIPF2 TTC31 TRIM59 WDR26

Column: 41598_2017_15221_MOESM6_ESM.xlsx-GlattOut-Unnamed_545
Caption: The constructed network contained 21**5**  Supplementary Table 5
Genes (35): REXO4 TUBA1A ZNF3 TMEM11 UTP15 ZNF621 SEMA4B SLC16A3 ZDHHC4 ZNF286A ZC3H14 XPO6 SPOPL NOP56 BUD23 ULK3 STAT3 UROS USP47 SLC35B2 YPEL5 SGK1 ZNF614 TCERG1 ZFAND1 RNASEH2B SMAD3 SLC12A6 WDR47 TRAP1 TRMT11 PIGM YARS2 SNRNP40 SEPHS1

Column: 41598_2017_15221_MOESM6_ESM.xlsx-GlattOut-Unnamed_547
Caption: The constructed network contained 21**5**  Supplementary Table 5
Genes (35): TMEM120A PIK3R5 ZBTB35 UNG UBAP1 SMARCAL1 TREML2 WIPF2 TRUB1 SLC15A4 SNRPC THUMPD3 ZFAND3 PNRC1 ZDHHC18 RFFL UTP14A YPEL3 TDRD3 SETDB2 SLC16A5 STAT6 USP3 ZNF649 ZNF302 SMAD3 ZNF320 RPAIN VASP ZBTB4 ZNF678 NPEPPS SIGLEC9 YARS1 SQOR

Column: 41598_2017_15221_MOESM6_ESM.xlsx-GlattOut-Unnamed_549
Caption: The constructed network contained 21**5**  Supplementary Table 5
Genes (35): ZBTB40 POLR1C SLC22A4 NR1D2 YARS2 URGCP TIMP2 TRIB1 UTP15 UBE2R2 RFTN1 ZBTB7B SMCHD1 SRGN ZER1 ZNF146 TSPAN5 STK40 SLC19A1 TMEM184B ZFP36L1 ZBTB34 ZNF383 SORL1 ZNF32 USP54 TFE3 ZNF675 YOD1 VAV1 PILRA SMARCAL1 RPAP2 SF3A3 SIRPA

Column: 41598_2017_15221_MOESM6_ESM.xlsx-GlattOut-Unnamed_551
Caption: The constructed network contained 21**5**  Supplementary Table 5
Genes (36): TKT SRRD PINK1 ZNF568 UBFD1 SP1 SLC22A4 VMP1 SMCHD1 SLC25A37 POLR1E YIPF3 SFXN5 USP32 NTNG2 ZC3H14 TFEB SH3BP5L ZNF343 ZNF746 VPS39 ZFAND3 TTC31 TMEM41A ZNF106 SLC15A3 ZBTB9 COP1 ZNF175 TTC27 YPEL5 SMPD4 VDR RPP30 STX10 ZNF200

Column: 41598_2017_15221_MOESM6_ESM.xlsx-GlattOut-Unnamed_553
Caption: The constructed network contained 21**5**  Supplementary Table 5
Genes (35): SPAG9 ZNF746 TMEM11 SLC15A3 THUMPD3 NUAK2 SNAP23 ZFP36L1 SIGLEC5 USP36 STX3 SLC16A3 UBN1 ZNF780B NDC1 VPS13A RGS2 RPS6KA1 SMPD4 ZNF195 POLR3A ZNF614 ITPRID2 ZDHHC18 WDPCP VEZT SLC25A38 TXNRD1 TTC4 ZNF383 PLEKHG3 SLC26A2 ZFP36 ZFP82 ZBTB9

Column: 41598_2017_15221_MOESM6_ESM.xlsx-GlattOut-Unnamed_555
Caption: The constructed network contained 21**5**  Supplementary Table 5
Genes (33): ZNF813 UIMC1 UBA5 TMEM120A ZNF106 UBAP1 VPS37C RXRA NUCKS1 ZNF32 SLC16A3 STXBP2 SLC38A1 VAMP3 ZFAND3 POLR3D RIT1 SIGLEC9 SLC25A44 SLC25A26 WDR43 TIMP2 ZFYVE1 ZMAT2 PLEKHM1 TMEM88 SPOPL ZNF25 WDR4 ZNF512 ST3GAL2 ZDHHC18 ZNF621

Column: 41598_2017_15221_MOESM6_ESM.xlsx-GlattOut-Unnamed_557
Caption: The constructed network contained 21**5**  Supplementary Table 5
Genes (32): SLC25A32 UBE2G2 ZFAND3 ZNF319 ZFYVE16 WAS WIPF2 TLE4 ST3GAL6 RNF111 ZNF18 POMGNT1 SIRPA ZNF22 USP16 SULF2 WAC SLC39A10 SAAL1 NUMB ZNF568 WDR45 POLA1 SRGN TMEM127 ZYX SNX10 ZNF516 UMPS TMEM91 ZFP36 SLC36A1

Column: 41598_2017_15221_MOESM6_ESM.xlsx-GlattOut-Unnamed_559
Caption: The constructed network contained 21**5**  Supplementary Table 5
Genes (30): FAABTP SLC43A2 ZNF20 SOD2 SLC39A10 SLC35A2 YIPF3 SVIL STARD9 NUP205 ZNF41 TMX2 WDR59 SNX11 ZFP36L1 ZNF639 TMEM11 SKA2 WASF2 UBE2H UTP15 ST8SIA4 SAMD4B PPIP5K1 USP4 ZNF117 XPO4 RNF13 ZNF235 POLR1B

Column: 41598_2017_15221_MOESM6_ESM.xlsx-GlattOut-Unnamed_561
Caption: The constructed network contained 21**5**  Supplementary Table 5
Genes (31): TNFRSF1A ZBTB39 POLR1C SEC14L1 SLC38A1 YPEL3 SLC15A3 SLC39A10 PPM1D NUP214 STAT3 FAABTP ZNF621 ZNF175 ZNF461 RNF130 ZNF217 SLC6A6 ZNF200 WBP2 UTP20 ZFP64 VASP SOS2 UBE2W TALDO1 SLC44A2 TMEM41A ZNF746 DPH7 STX3

Column: 41598_2017_15221_MOESM6_ESM.xlsx-GlattOut-Unnamed_563
Caption: The constructed network contained 21**5**  Supplementary Table 5
Genes (30): UBR2 SLC43A2 STAU1 ZNF235 ZBTB40 ZNF217 RNF149 VMP1 VASP SELPLG WNT10B SLCO3A1 SP1 TNNI2 ZNF281 ZBTB24 NUP54 SLC39A10 ZNF761 TNFRSF1A SLC16A3 SUMF2 ZNF516 NDC1 POLR2M TBC1D14 ZNF267 WDPCP ZNF687 PPP1R12A

Column: 41598_2017_15221_MOESM6_ESM.xlsx-GlattOut-Unnamed_565
Caption: The constructed network contained 21**5**  Supplementary Table 5
Genes (30): VDR ZPR1 SMC5 VNN2 ZNF350 SMAD3 ZNF586 ZNF646 SLC4A7 ZNF782 BLTP3B ZBTB33 YIPF4 WDR36 ZNF33A ZFAND3 TIPE2 SUPT4H1 TBL1X RP2 TOM1 SP3 PPP1R21 POLR3C SLC19A1 NVL TNIP1 ZNF746 SEMA4B STX3

Column: 41598_2017_15221_MOESM6_ESM.xlsx-GlattOut-Unnamed_567
Caption: The constructed network contained 21**5**  Supplementary Table 5
Genes (28): ZMAT2 SEMA4D RRAGC WDR70 TPRG1L ZNF687 PPIH OAZ2 SPAG9 SNN SLCO3A1 SVIL ZNF3 ZAP70 TP53RK SPIN1 ZBTB41 TBXAS1 PPP1R3B VEZT ZRANB2 ZNF746 ZNF354A SLC24A1 SLC9A1 SPAST TNFRSF1A UIMC1

Column: 41598_2017_15221_MOESM6_ESM.xlsx-GlattOut-Unnamed_569
Caption: The constructed network contained 21**5**  Supplementary Table 5
Genes (27): PPP4R1 PPM1F TAF12 ZWILCH RRM2B WDR75 SNX10 ZBTB34 ZNF761 SERPINE1 SMARCAD1 OGFOD1 ZNF383 ZBTB7B VPS37C SPOPL TCERG1 SVIL VPS52 WBP2 TRIM44 SPAST TNIP1 SLC25A32 SLCO3A1 SQSTM1 TPD52L2

Column: 41598_2017_15221_MOESM6_ESM.xlsx-GlattOut-Unnamed_571
Caption: The constructed network contained 21**5**  Supplementary Table 5
Genes (24): ZBTB4 TRIM14 SLC25A44 IFT54 PPP1R10 TRIM8 SPOPL RTN3 TFE3 TALDO1 VPS8 WDTC1 ZZZ3 PREX1 SOD2 SMARCAD1 SRGN OS9 SRA1 WDFY3 WASF2 ZNF45 SETDB2 ZNF17

Column: 41598_2017_15221_MOESM6_ESM.xlsx-GlattOut-Unnamed_573
Caption: The constructed network contained 21**5**  Supplementary Table 5
Genes (22): WAC ZNF467 TBC1D1 TRIOBP S100A9 OSBPL2 WIPF2 PPP1R18 SPATA2 SH3BP5L SMYD2 SLC38A1 ZNF184 SRSF11 ZBTB9 ITPRID2 TRIM37 PRKAR1A SORL1 WDR1 SRGN TRPM7

Column: 41598_2017_15221_MOESM6_ESM.xlsx-GlattOut-Unnamed_575
Caption: The constructed network contained 21**5**  Supplementary Table 5
Genes (23): TFE3 SKA2 WDFY3 ZNF22 XPA SAMM50 TSR1 SLC39A10 PRKCB PACSIN2 WDR89 SPI1 ZNF614 ZNF106 TKT SRPK2 TSEN34 PPP4C ST8SIA4 WWP2 TBXAS1 SP1 SSU72

Column: 41598_2017_15221_MOESM6_ESM.xlsx-GlattOut-Unnamed_577
Caption: The constructed network contained 21**5**  Supplementary Table 5
Genes (25): TGFA SLC16A3 WDR26 TST PRKCD TCERG1 ZNF675 SPRYD4 ST3GAL2 SNX11 PADI2 TMEM127 ST6GALNAC2 ZMYND19 UBAP1 SPI1 PREX1 SLC6A6 TSR1 SBF2 XPOT STAM2 ZNF225 XPA WRN

Column: 41598_2017_15221_MOESM6_ESM.xlsx-GlattOut-Unnamed_579
Caption: The constructed network contained 21**5**  Supplementary Table 5
Genes (25): UBFD1 THYN1 PRKD2 STARD10 SLCO3A1 SPOPL SLC19A1 TMEM164 SQSTM1 YARS1 SP140L PRMT7 ZNF133 SCMH1 WDR46 XPNPEP1 XPO4 TUBA4A STAT3 TSTD2 ZNF746 ZNF227 ST8SIA4 TFE3 PALB2

Column: 41598_2017_15221_MOESM6_ESM.xlsx-GlattOut-Unnamed_581
Caption: The constructed network contained 21**5**  Supplementary Table 5
Genes (24): XPO4 ZNF232 YIPF3 WIPF2 SPATA2 TLR1 ZBTB47 ZNF260 STAT3 UBTD1 SDHB UBE2M SRGN PTCD3 STAT5A TTC13 FAABTP STAU1 SNRPA1 ZYX PTAFR PAQR6 SS18 SLC25A12

Column: 41598_2017_15221_MOESM6_ESM.xlsx-GlattOut-Unnamed_583
Caption: The constructed network contained 21**5**  Supplementary Table 5
Genes (24): ZBTB34 STAU1 ZNF251 SELL PTK2B STRN4 STK40 ZBTB7B TMEM234 PARP2 YPEL5 ZNF268 TTC21B TIMP2 TLR4 SLC25A32 STK38L SNX11 SPI1 UBE3A PTBP3 UMPS SSH2 YARS2
